Paper: PMC11377774 (part 8 of 9)
Source: Rummagene, which extracts columns of genes from supplementary tables. Genes are given as human symbols even where the study used another organism, and not in the table's order.

Column: 41467_2024_51767_MOESM11_ESM.xlsx-Figure_3b_c-Figure_3c
Genes (1841): DEFB4B, TM6SF1, MST1R, PDE4DIP, DHRS9, KRT16, RAB25, SAP18, ENO1, MCPH1, RNASEK, TCL1A, EPS8L2, MZT2B, RPL3, QPCT, CDC42EP4, RPL36A, S100A13, CD80, NR1H3, LILRA4, GPR157, S1PR1, RHPN2, MIB2, HERC5, CXCL1, CALML3, FCRL5, NNAT, MBP, CXCR3, KLF10, PDGFA, CSF1, TTC38, UBB, IL1R2, SATB1, HNRNPA2B1, PDIA3, ADTRP, GCNT4, EPHB6, PKP3, MYBPC2, CD83, TOMM7, SPSB3, PTPRJ, VCAM1, ITGAX, NAV2, CLPTM1L, IDS, SNX22, VAMP8, DENND5A, SPTB, SPRR2G, LIME1, ICA1, BCL7A, CLEC7A, BANK1, TNNC1, CCL13, LAP3, LAMP3, ACSBG1, IFNGR2, KRT14, TSPAN14, CALML5, PBK, MAGOH, DUSP4, CALR, MYBPC1, KRT8, DNASE1L3, NDUFA12, SCEL, SCAMP2, TNFRSF18, ZYX, ICAM5, SSBP2, LACRT, GLRX, TBC1D9, HMGB1, PARP14, IL10RA, SNCAIP, TRIM69, STAT3, DSP, PDE3B, MMP19, A2ML1, IRF9, FMOD, RGS13, DNAJC9, SGK1, COX6B2, CARD9, GMFG, PIN1, TRABD2A, ISG15, LY96, SAMD9L, CIB2, SOD2, ALDH2, BLNK, SLURP1, FKBP11, CMTM6, MS4A1, LACTB, C1R, RPL32, CD27, DNPH1, VPREB3, FOXC1, CYLD, SEL1L3, XAF1, ZNFX1, TMPO, CHCHD10, UNC93B1, GCG, CCL3, APBB1IP, ISLR, ZBTB7B, S100A7, IDH2, SRP14, SERGEF, LAPTM5, NAGK, HCK, GATM, ULBP2, KCNMB1, ANTXR2, CCK, PAIP2, YAP1, RPL35, DSC2, SGPL1, CST4, TP73, LTBR, SGPP2, CRIP1, MAP3K14, GADD45B, GRN, SERPINB7, SOX2, FLRT3, KRT36, TSPAN33, MAPRE2, CEBPB, PDE4D, GSTP1, CCNB1, KRT15, CXCL16, HOPX, FST, ESYT1, PCK2, SERPINB2, SSBP3, KYNU, KRT75, CD19, BAHCC1, FEN1, ARRB1, PIM2, NGFR, CXCL10, CNDP2, AGRN, OPN3, MOB3B, RAN, SSR4, CD4, GADD45G, FABP6, CLEC2D, SPINK9, SECTM1, LGI2, CREG1, ZBED2, PML, PTMS, MMP1, CCL5, BCL2L11, CPE, ASCL1, APP, RPS9, FTH1, APOC2, OXNAD1, NUCB2, GDA, CCDC50, TRIM38, TFPI2, CCL21, RCAN3, NPL, EPB41, RNASE1, ZCCHC14, PCBP2, NOTCH3, MNDA, IFI35, STAT1, ANXA5, NFATC1, DGAT2, MIA, LY86, CLDN1, CCL19, COL4A4, CCL17, EBI3, CASP1, FBXL15, MPHOSPH9, PCED1B, TUBA1B, KRT13, CXCR5, ICOSLG, TUBB2B, IFITM2, HERPUD1, SCARA3, SRGN, COX8A, EPPK1, HLA-DOB, SLC2A6, ANPEP, PHLDA1, ALOX12B, PDXK, CD226, GPR171, RPS18, P4HB, CRIP2, SPC24, RALGDS, A2M, CCDC71L, KRT77, CALB1, RPL31, IFI44L, PRMT7, PRKCA, ACTB, TDRP, UBE2L6, HMGB3, GZMK, GAA, SMIM1, FBXO32, TNFRSF4, CDC20, CDCA7, PLBD2, SEMA4A, DRAM1, C3, STING1, GMNN, PRNP, SERPINF2, CSNK2B, FABP5, ABCC3, IQSEC1, COL18A1, TRAF3, SCD, AIRE, P2RY10, CENPM, CCND2, SIT1, THNSL2, XCL1, SERPINE2, RMND5A, RPS15A, SNRPD1, LTA, MAP1LC3A, NDUFA1, ATP1A1, IRF4, EFHD2, COL4A2, ARL6IP5, TMEM51, SLN, CASP14, SCGB2A2, CTSH, SIRPA, TMEM132A, GHRL, IL3RA, STAT5A, SDC4, TNFSF11, LRRK1, COMMD4, GZMB, M6PR, MYL6, CCR1, FURIN, ZNF267, ADAM28, GPX4, CTSL, RPS14, RPL36, UQCR10, SDR16C5, CKB, SLC34A2, NOTCH2, SELL, HES6, CST2, TSPAN1, RNF19B, TOR3A, GAL, DMKN, MYCL, TGFB1, NAV1, APOBR, C1orf162, CTLA4, MTA3, GBP4, OLFM4, INTS1, HJURP, MISP, RPL18A, PARM1, CSF1R, RPL23A, PTK2, IL6ST, MT3, TMEM54, EPCAM, TMEM140, AGAP3, AURKB, IFIT3, CDC42, GTF3A, APOC1, MAL2, KEL, B2M, WNT4, EWSR1, SNRPB, GNLY, CYB561A3, ZBP1, SHISA5, OAS1, KRT18, AHR, H2AX, IGFLR1, SPHK1, HNRNPAB, UPP1, PSMA6, MARCO, ACTN1, NTHL1, XCR1, EFEMP2, IGFBP4, MYO5B, SP110, MROH2A, CMPK2, SNRPF, MLLT11, TNFRSF8, MX2, PERP, RPL17, CACHD1, MCL1, SERPINA1, RPS2, PRAME, TMEM131, MATK, KCNMA1, COL9A2, S100A10, IL1RN, JUN, MMP7, RPLP0, KLF5, APLP2, EPAS1, IL27RA, SCARB1, ZFP36L1, RPL24, PAX2, SYNPO, FGFR3, CLDN7, LAT2, RPL37A, APOBEC3G, IL4I1, EMB, VIM, APOL6, TUBB6, STK17A, SULT1E1, POSTN, SLC22A23, SAC3D1, VMP1, IL32, RAG2, ADAM12, PTCRA, NBL1, CD38, NFATC3, PCP4L1, SCML4, CADM1, PYY, ZBED11, SERPING1, TMA7, MCOLN2, RPL12, PREX1, IL4R, S100A14, CYP27A1, LETM1, LRIG1, GHRH, COX17, CD200, GPR183, SYNPO2, DCN, MKI67, EDEM1, TMEM150C, ZNF280D, TNNT1, CNN2, SH3BP4, SLC46A2, WNT5B, EPHB3, TNFSF10, DLX5, COL22A1, GZMA, HSPA1A, CRYAB, RAB7B, ADAM19, SERPINB1, APOC3, PLXNB2, IFI6, FLG, BTN3A3, ITPRIPL2, FMNL2, WARS1, CD5, DNMBP, HAVCR2, ARHGDIB, TTR, PTGR1, CD22, RPS29, PTPRF, FN1, IRX3, SFMBT2, RHOV, CCND1, CD151, RAB8B, DBNDD2, KDELR2, SLC5A6, CCL27, CENPN, CNFN, NLGN4X, FBXL12, HDAC7, TMEM219, PSMB9, TIMM13, CRABP2, AOAH, TPI1, FUT3, RHOG, TFDP2, ZC3H12A, BATF3, PGLYRP4, DST, CDCA8, ABI3, ROBO1, MDM4, PADI2, RPTN, STEAP3, TGFBI, HNRNPH1, ADIRF, NCF4, GLRX5, SNX8, GBP5, FLG2, RASD1, MMP12, BATF, LYN, MUC16, RPL15, RHOC, COL3A1, DBH, FTL, CDKN2B, IDO2, CD79A, PCNA, NICOL1, ICAM4, TEAD3, SQSTM1, NEIL1, IKZF4, OLFM1, NXN, FDCSP, TVP23A, LGMN, SLAMF8, PARP9, KRT4, UBE2C, INPP5D, ARID5B, STXBP6, CCL26, C1orf54, E2F2, RPS10, PDGFRA, GNG8, XCL2, KRT33B, SLC2A3, SARDH, PSEN2, CXCL6, SLAMF7, RPL10A, RPLP2, S100P, PLD4, ACTN2, USP12, SERPINB4, ASB2, FAM107A, RPS28, MAZ, SWAP70, RNASEH2B, STK4, PTMA, COMMD7, ICOS, EGFR, SPP1, PIK3IP1, RNF145, MMP14, SMC4, SH2B2, ATP6V0C, ADA, P3H4, ABCD3, WFDC12, FUS, PPP2R3B, KRT19, MAF, SPRR2D, IL18, TYMP, VAT1, GLCCI1, SLC2A5, STXBP2, KLF13, FMO1, PTAFR, RPL14, TRIM16, RPL27A, RPL13A, ACE, SKA2, MOB3A, CPLX1, RSL1D1, EMP3, LGALS9, CTSB, TPX2, LMO2, TNFRSF10B, KRT23, GPR132, CHD1, LGALS1, ISCU, YBX1, SAT1, FXYD5, FCER2, VMO1, FCGBP, TAPBP, METRNL, MLN, RELB, HMGN3, IGFL1, NCAPG, HES1, TNFRSF19, BTK, CDKN3, BTN3A1, PEA15, ARNT2, FGL2, ATP6AP1, YBX3, DDX60, DERL3, LGALS3BP, CCDC88B, SRP9, ANKRD22, REEP5, ZNRF1, CCL4, CD1C, DSG1, SLCO2B1, CLU, DEFB1, FRZB, SRSF5, PI3, PYGB, STAB1, PNRC1, UGP2, MAD2L2, PLK1, FXYD3, MSC, SLA, NRARP, COX7A2, CLEC10A, COTL1, TMSB4X, PTK7, ATM, IFITM3, TNNI2, LAMP1, HSH2D, AHNAK, TREM2, LAIR1, S100A2, CHRNA1, AQP3, FSTL3, CACNA2D1, IVL, RPL4, MZB1, CKAP4, MEF2C, TPM4, EVI2B, KRT79, CNR2, IFIT2, SYT11, MGAT3, IFIT5, TNNI1, SMS, TNF, UBE2F, BTG2, MYL5, PRKCH, COL16A1, HRK, INPP5F, PRKAR1A, TEAD2, CYTIP, DUSP22, KCNQ1, PLA2G2F, BAX, CLDN5, CYRIA, CYBB, ELOVL4, CLSTN2, TUBB4B, ITGA3, FMNL3, ATF5, UHRF1, CDCA7L, CD6, ATOSB, CIMAP1B, C2CD4B, CHIT1, APOL3, IRF7, MS4A6A, CDH1, GDF15, HTRA1, SNX11, ZBTB38, SP100, SEMA6A, BCL2L14, LAYN, BCL2A1, PARP12, ANK3, ACTC1, CD3E, SPI1, PITHD1, SIRPG, CST6, RXRA, CISD1, EIF4A2, MGP, IL1R1, LYPD1, HSPA5, HHEX, THEMIS2, PLD3, RAP1GAP, ALCAM, UPK3A, KRT2, SCT, ZC3H12D, CD1E, ESPN, RANBP1, UBD, FCGR2B, QSOX1, LAG3, MAFB, LTBP1, LITAF, RORC, CDCA3, IL6R, TUSC1, SCNN1A, JUP, SYTL2, DNTT, FCGR2A, STAT2, RUNX3, CENPW, ST8SIA1, FXYD2, LSP1, PLEKHO2, CSN2, BGN, ITGB1, CKLF, ITPR2, ACOT9, PYDC1, SMIM22, UBE2S, LY6D, TIMP1, SCPEP1, RPS23, PPT1, CHI3L1, CCR2, KLHL36, TXNDC5, SAMSN1, H4C3, NDFIP1, TCF7, FKBP5, ZNF831, BMAL2, SULF2, SH3BP5, RRAD, NTS, GIMAP1, JAK3, MYO1F, NRP1, RPL37, RPS11, HTR3A, RPN2, ZNF444, VASH1, SLC46A1, ATP1B1, ITM2C, KRTDAP, DSC3, RRBP1, TPM3, SFTPA2, FOS, CCR7, MXRA5, XBP1, ABLIM1, GNG4, MCM7, SCGB1A1, STAP1, NDRG2, CDSN, CNPY3, SLC9A7, ST6GALNAC6, IGSF9, LFNG, CLDN3, MYL11, HNRNPA1, DENND2D, ANXA6, PRDM1, COX7A1, IRF5, MAP3K1, PSTPIP1, TNFAIP3, TRIB1, SNRPE, TRIM34, SLC15A3, GSAP, BTG1, COMMD3, SDC1, HMSD, MALT1, CPVL, MYL9, PRCP, RAB5B, UBL5, DUSP5, CCL22, RAB33A, HADH, RGS1, HAPLN3, MX1, RPS16, KLRB1, TUBA4A, ATP6V0B, CAMK4, CD14, RSAD2, PIK3CD, DUT, ICAM1, MIMS2, PLCG2, GNA15, KLF2, CBX3, CD74, NAMPT, CDK1, NFKBID, CCL20, TNFRSF25, NFKBIA, TREML1, NRG1, ADK, CD163, CCNF, H1-0, ITGB8, RCSD1, PPA1, HIF1A, RAB10, TNFRSF11A, DHCR24, HMGB2, TNNT3, UNC119, ALDH3B2, UBE2T, KLHL22, MYL4, CDKN1A, RPL23, FEZF2, TSPAN17, CD8B, UQCRQ, NUAK2, RAMP1, ATG7, MREG, ADAM8, VAC14, IFI30, PLXNC1, DSE, ITGB2, GLB1, DUSP1, IFI44, RNASE6, FGD6, C6orf15, FBLN1, KLRK1, IL21R, PLAU, NKD1, ANO9, MOXD1, PIGR, PLTP, PTGES, MYH7, SLC44A4, SERPINB9, RNASEH2C, LAPTM4B, NAT14, FCER1G, ALAS1, FLNA, SESN3, DEFB4A, P2RY6, H2AZ1, SPINK5, TMEM38A, FBLN5, RPL7A, ARHGEF7, GRINA, DCC, LCN2, CCNB2, SPATA20, LRP1, CALM2, CSTB, PAFAH2, PIN4, ASPG, SP140, FOXO1, MCC, CD8A, ITM2B, OASL, IER3, LBR, CORO1B, HEY1, MAFK, CCR6, DNMT3L, RASSF6, SLC28A3, PCBP4, ADH7, RAB31, ADAM23, C1S, DIS3L2, CTSS, OAS2, IRF2BP2, SH3TC1, APOBEC3A, MTRFR, SFN, EPHA4, FOXP3, SYNGR2, TPSB2, ZNF33A, SEMA5A, GLTP, CH25H, CST1, LSR, CRB2, PXMP2, TSPO, ALDH1L1, MCM2, PTP4A2, ID3, CKS2, MARCKS, ZNF496, SLC9A2, BSPRY, LOXL4, HINT2, EPHB2, THBD, RABGAP1L, EIF2AK2, FCRL3, GABRP, CD58, CYTH1, RASSF2, IL15, LIPG, ANKRD29, MMP9, TNFAIP2, NME2, MCM3, LYZ, GPR155, GPX2, UBE2Z, TOP2A, RPL8, MUC4, ATP6V0E1, P2RY14, ETV7, CD9, RFC4, EMILIN3, C1QB, RPL19, RBP1, AUTS2, KRT1, CSRP1, TNC, HDGF, LAIR2, TAP1, TIGIT, NPB, AEBP1, PLOD1, LSM3, PILRA, CABLES1, RPL28, CXCL17, TMSB10, PKM, COLEC12, CAPN12, GALNT7, IGFBP7, BCAM, GIMAP5, RPS6, TRIM29, TNFSF13B, MIF, PLEKHF1, TAGLN, NFE2L1, NINJ1, CSH1, LTF, RPS25, RPL13, RPS21, HELZ2, MPP1, ARPP21, GPR137B, CD37, NCCRP1, IDNK, C1QC, GPX3, LAMP5, BMF, KRT20, KIF13A, SERPINF1, CAPG, VDR, PDLIM4, CAMK2N1, MALL, GIMAP4, SUGP2, LGALS2, IFNGR1, FBP1, SCNN1B, TRAF1, THEMIS, RPS27, CTSD, HMOX1, FXYD6, MRPL22, RPL30, S100A4, RPS6KA4, AGTRAP, CXCL11, CLIC2, SRSF3, TPM1, PRKCD, STMN1, PCSK6, MPEG1, GRAP2, DAPP1, SKA3, AKR1A1, NAALADL1, JUNB, TSHR, PDZK1IP1, GM2A, MYB, CADPS, NDNF, CHID1, TNNC2, NNMT, PTGDS, TMBIM1, LRG1, KRT17, GSN, GNS, DYNC2I2, NPDC1, GNG11, F11R, ARPC1B, EFS, SPIB, SORBS3, CCL25, CD70, BMP2K, BLVRA, PKDCC, RPS15, KDM2B, MYH14, NUF2, GAPDH, TYMS, ATOX1, SPATS2L, CYBRD1, GFI1, RAB11FIP1, FZD2, CLIP2, ENG, FLOT2, S100A11, FAM151A, ZNF593, NR4A1, EBF1, TMEM45B, RNF213, CCNA2, LTBP2, MSN, INSM1, CYTH4, COL1A2, DGKE, SLC7A7, RAD21, OSBPL5, OSMR, HVCN1, CD1A, FBXO27, HES2, TMPRSS4, SPRR1B, TMPRSS3, TTYH2, TRAF4, PRRX1, FCGRT, RPL27, SMPDL3A, LTBP4, CD63, CENPF, ANAPC15, TNFRSF9, S100A9, RPS6KB2, ANKH, TPT1, CTNND1, CTNNA1, CLEC9A, CD40LG, A4GALT, SEMA3F, HEXB, ANXA1, TNFRSF1B, CCND3, NPPA, MYL1, RARA, TMEM119, LTBP3, TNFRSF13C, CD79B, HMMR, TNFSF12, TGM1, GSE1, CCR9, PCSK1N, NELL1, ITIH1, SLCO3A1, TAGLN2, TBC1D4, CYB561, NR4A3, GZMM, LY6E, FUT7, SDK1, STARD10, SERPINB6, CDKN1C, TIMP2, CD99, GBP2, RPS20, SGTA, TCEAL7, SCO2, CD40, ZNF296, RASSF4, MT1E, SPINT1, CYP4B1, SPARC, CYFIP1, ACP5, KLHDC7B, DTX3L, LGALS14, CXCL13, GPC1, RCN1, NFKBIZ, RPS6KA1, KIF19, KRT7, ST6GAL1, CAMK2D, CD68, MGLL, BCL2L1, CENPU, CD59, CD81, GABRA5, EVA1B, NABP1, H1-10, MAN1C1, RPL10, PDE4B, PKIG, LAPTM4A, BST2, KLK6, LILRB4, NUDT1, PCBD1, GUK1, IL18R1, ITGB7, ARRDC3, MAPK15, PRSS16, PLSCR1, ATP2A3, KCTD12, PLIN5, PPL, CFLAR, RPL9, OGFRL1, LSM5, RPLP1, GBP1, NADK, BASP1, RHBDF2, MUC15, ARPC2, CHRNA3, CAPN2, BIN1, TYROBP, TCF4, ZBTB46, APOE, IRF8, SCARB2, ADORA2A, TRAT1, TFEB, ACTA1, H2AZ2, SUCLG2, TPD52, PSME1, SMARCA2, ZAP70, CSF2RB, ACSF3, BTLA, SIVA1, PLEK, TNFRSF12A, ABCB1, TLCD1, ERBB3, RNASET2, STK17B, FAM124A, COXFA4L3, GPR82, PITPNM2, BTN2A2, WDFY4, TMEM45A, ASAH1, PABPC1, TSPAN13, HMGN2, CCDC107, GIMAP7, RPS5, DHX58, PFDN5, PKMYT1, PSME2, LYPD3, RGS3, TC2N, SMCO4, LCK, SLC31A2, PLD1, CREB3L1, PRAP1, CST7, SNX9, MARCHF1, VWA1, JADE2, TMEM176B, RAB11FIP4, NFKB2, ECE1, PEMT, EIF3E, CDH26, CCDC167, CD3D, ACHE, FAS, BCL3, CD44, IL2RB, FGD2, IGFBP5, TNIP1, TNFSF13, ITLN1, CENPV, CBLC, IFIH1, AOC1, ST14, ANP32B, SPINT2, TUBB, CX3CL1, ARHGEF10L, PPP1R9B, TOR4A, ELF3, UBA52, PLA2G4C, FGFR2, IGSF1, GNAI2, NEK6, FCRLA, CYP2S1, CRTAP, HES4, RPL26, PRG2, SH2D1A, MVP, BIRC3, KRT9, FHL3, RPS12, CYP26A1, RPS17, FSCN1, ANKRD33B, PNOC, CARD18, TIFAB, COX6C, SERF2, S100B, TLR10, CD3G, NKAIN4, EEF1A1, SLC22A17, ARPC4, ACTG1, MYH3, SELPLG, CILP, BHLHE40, SLC29A1, EMP2, STOM, CIITA, SLC75A1, CSTA, SBSN, LGALS7B, CD1B, SNCG, TRIP10, CFB, STAP2, S1PR5, LDLRAD4, IL2RA, ACKR1, NLRC5, POU2AF1, CXCL14, SFPQ, ZEB2, RPL35A, COL1A1, SKIL, TBATA, FAM43A, PAX5, TMPRSS13, WFDC2, MACROH2A2, SPON1, KCNK1, SCGB1D1, MYOG, FOXM1, ERBB2, IFITM1, CFH, RPS27A, EPB41L4B, PLEKHO1, SPINK6, TRIM22, CPNE5, ABHD17C, SERPINB13, ANXA2, SLC35E2B, EVA1C, HSP90AB1, NPW, SLC35A3, MT2A, NCF1, ARL14, GJA1, PTPN2, VASP, PPP1R35, LDB3, MAN2B1, RPL41, UTS2, LEF1, FAU, PTGIR, EEF1G, IRF1, EEF2, FLT3, KIF18B, MT4, NUSAP1, CTSZ, CCL1, GAST, SMPD3, CLDN4, PTTG1, ENPP2, NAAA, MAP1A, SAMHD1, CDKN2C, DTX4, ZNF703, RAB30, TNFRSF11B, SAA1, PIK3AP1, CD247, ASF1B, S100A16, EHD4, PKP2, C1QA, CD24, VAV2, BLK, LZTFL1, CCL18, MAP3K8, JAG1, F3, IFIT1, SST, RAG1, CARD16, SPINK7, PSORS1C2, MYO7A, SEMA4C, TACSTD2, C2CD4A, GGT6, CD1D, CXCL9, SBNO2, HNRNPDL, HERC6, RBM47, KIAA1217, RPS26, NPC2, NME8, ID2, DHRS3, ABCC4, BIRC5, RASGRP3, RORA, DLGAP4, FAM107B, RAB13, CTSC, LRRK2, CSF2RA, CCL2, LIFR, CDK6, ZNF821, GALNT1, CTSV, PRDX1, RPL21, MMP25, TNFRSF14, CPAMD8, DCXR, IFI27, DIRAS3, NFKBIE, FABP4, EMP1, GPI, ZWINT, SLC25A5, MDK, SAA2, RPL38, RPS19, CEBPD, VCAN, SPRR3, CD86, TMCC3, SYNGR3, CBFA2T3, ADAR, PHACTR1, FOSL2, SCML1, CD48, RAB29, MAL, GTSE1, GGT5, MND1, CST3, H3-3A, S100A6, RNF130, OAS3, NCF2, KRT6B, LGALS3, LDLRAP1, PRMT2, LAD1, KIF26B, SSH1, IL13RA1, VIPR2, MUC1, IL12B, EPSTI1, PLAC8, PLA2G2A, SNN, EHD1, EVL, ANGPT2, PRDX2, NREP, KRT80, IER5, CDKN2D, LMNA, PFKFB3, NFATC2, ADAMDEC1, TMEM176A, RHPN1, SCGB2A1, EPHX3, C19orf33, SERPINB3, NFIL3, RRM2, RPS24, CYP2U1, EGFLAM, SMAD7, PELI2, CD53, C12orf57, NUB1, ITGAV, MXD3, CITED4, SLPI, RPS3, ADM2, NHSL3, CDC42SE2, S100A8, GRHL3, PSAP, NEBL, PPFIBP2, TCF12, PAK1, KRT5, CSH2, APOL1, ELOVL7, APOL4, SLC16A3, ACTN4, BCL11B, RHOF, PMEPA1, SLC16A9, POGLUT1, LIMS2, CRB3, LYPD2, INPP1, ATIC, MYBPH, MCAM, ENTPD1, SEC61G, NACA, USP18, ARHGAP22, RPL39, KRT10, PSME3IP1, KRT31, LAMB3, ANXA3, EYA1, KIF22, KRT6A, MYL2, RHCG, RGCC, BCAP31, TGFBR2, ALPK2, DBI, HDAC1, CCDC3, IDO1, CTSA

Column: 41467_2024_51767_MOESM11_ESM.xlsx-Figure_3b_c-Unnamed_1; 41467_2024_51767_MOESM11_ESM.xlsx-Figure_3b_c-Unnamed_9
Genes (1255): IFIT1, RPS28, USP7, TACC3, ANPEP, S100A11, PERP, NDRG2, PKMYT1, CCND1, DGKA, SF3B1, ITGA4, S100A14, GSTK1, FLNA, MCM3, CXCR4, PCNA, IGFBP4, CD3G, RUFY3, PTMA, ALDH5A1, RPS15, SCARA3, MAPRE2, OAS3, FXYD3, RSAD2, CD27, CD9, EZH2, ASPM, CCNF, TRADD, CDCA3, BTN3A1, PSMA4, ESD, NDUFB4, HIRIP3, SPINT2, IRF9, DMKN, CHCHD10, LITAF, UGP2, ATPAF1, CNFN, LUC7L2, CLK1, EBI3, KRT5, PSMD9, KRT6A, ABCD3, S100A16, CD83, MIB2, SH3TC1, SAMSN1, DNPH1, PCBP1, DHX58, CALM3, MZT1, GNPAT, HP1BP3, SP100, SNRPG, CNN2, SPRR1B, SUGP2, EDEM1, POLE, RPS26, ALDH2, SMARCA4, CCR9, PSMB2, HNRNPAB, CD4, LDLRAD4, USP1, CCL5, RANBP1, GCNT4, AQP3, MKNK1, TBCA, HDAC4, HOPX, RPL21, STAB1, YPEL3, A2ML1, HNRNPU, GMNN, IRF4, NEIL1, BRD8, RASGRP1, HLA-DQB1, GTSE1, LAMP3, POMP, SPC24, PSMA6, SLA, DSP, CCDC28B, STOM, UBL5, CDKN3, CCDC107, UBD, IFI30, NUB1, LGALS9, NOTCH3, RAG1, COX7A1, COXFA4, H2AZ1, RPA3, MARCO, BLK, CCNL1, SLC46A1, FAM107B, ACYP1, COX6C, UNC93B1, NCF1, PLSCR1, FXYD6, DNAJC9, RMND5A, KLC2, CENPM, BTF3, HCK, PFN1, SLC29A1, ADAM8, GIMAP7, CDC20, TUBA4A, SGTA, HNRNPF, LEF1, DUSP22, CTSA, GNG8, CTSZ, ATP6V0E1, RPS29, FABP4, GUK1, CALML5, NLGN4X, FABP6, TUBB6, BTN3A2, MCPH1, KRT18, ZNF22, ATOX1, VAMP8, SEL1L3, HLA-E, GJB6, UPF3A, RHOF, PRMT2, CD44, NR4A1, COMMD4, APOC1, UBE2B, KLHDC7B, PRDX1, PLEKHF1, STMN1, ARPC4, ATP6V0C, BAHCC1, SAC3D1, ADAR, RAB8B, CD6, VAT1, PLK1, CLEC2D, CTSL, LMNA, HNRNPA0, IL21R, KRT8, SSBP3, HNRNPM, IFI6, HMGN2, HLA-DOB, TXNL4A, CRIP2, GLRX, CDCA5, LUC7L3, MACROH2A1, TNIP1, BIN1, PHF3, NDUFB3, LY75, NFKB2, RHOV, IL1RN, TNFAIP2, ILF3, WARS1, WASF2, CPE, RPAIN, DDX17, TSPAN33, PSMB11, ACTC1, RAMP1, ADIRF, CCDC14, CSNK2B, XCL1, IMMP1L, MT2A, CD37, SYNGR2, ARHGAP15, IRF2BP2, HMGN3, RPL27A, CD53, STK11IP, HAPLN3, MTA3, GAL3ST4, IFITM2, CLDN7, SRP14, MIA, NUF2, GZMM, DGKE, FAM111A, NCAPG2, CLPTM1L, CPVL, ACTN1, JAK3, PTTG1, UBE2T, BIRC5, CDCA7L, HMGB3, S100A7, WDFY4, CSN2, CSF2RB, NDFIP1, TIGIT, STARD10, IRAG2, RCAN3, BUB1, MAL, IFI44, CEP70, ANXA2, UBB, SERPINE2, SRSF2, SLAMF7, ASCL1, SRP9, GSE1, CCL25, TPRKB, LYZ, PRKCB, PPP4C, PRMT7, CDK1, CTSV, CHCHD2, MS4A6A, DLGAP4, DCK, CD1A, FGL2, PSMB9, APOBEC3G, RNF7, SCX, SSNA1, PTAR1, DYNC2I2, TCF19, SAT1, YWHAE, CBX3, CKS2, SLC25A5, NDUFC1, MXD3, IRF1, SUMO2, THOC7, ILF2, C12orf75, FLOT2, NEURL2, CDKN2C, CD1B, PPP1R35, PPP2R3B, PCBP2, PLEKHO1, CAMK4, CYB561A3, TMSB4X, C1QC, LAT, MAN1C1, MZT2B, HLA-DMA, NUCKS1, CCL21, IL4I1, VPREB3, PKM, RELB, CDH1, CST6, HNRNPA1, PITPNM2, RGCC, CKLF, SIVA1, SUMO1, JUP, C1QA, MLLT11, TXNDC5, COL3A1, IFI35, MAP1A, EEPD1, TRIM41, RPL10A, TP53AIP1, RPL17, RAN, FXYD5, HLA-B, LY86, ARHGDIB, GPX3, TNFSF10, B2M, H1-10, RORC, ABHD17B, CYP2U1, PTEN, RCSD1, RPS27, CORO1A, BCL2L11, CCDC71L, NFATC3, RBBP7, RPL26, H3-3A, MUC16, BMP2K, HLA-DMB, PARM1, IKZF2, SNRPF, CDCA7, CD79A, ITM2B, NUP214, GLCCI1, CDV3, RASD1, LAIR1, CD1E, PDSS1, NCF4, CEP128, COX17, RPL41, GIMAP1, CYLD, PPP1R9B, TUBB4B, PRKCQ, PI4KA, BMF, BATF3, TRIM28, MYB, CTLA4, EVL, SMDT1, ANP32E, GPX4, ANO9, SFPQ, TYMS, TMIGD2, IFNGR2, LY6E, NPB, POU2AF1, SAMHD1, PEA15, NDC80, HLA-C, ATP2A3, THEMIS, TPM3, PSIP1, TFDP2, SCAI, ADA, HMGB2, SELL, RPL28, KLF13, OAS1, DDX60, EXOSC8, UBE2L6, KPNB1, DAPK1, SERPINA1, MMP12, RHBDD1, NARF, S100A8, HMGB1, UBE2F, FBXL12, RBMX, CYBA, GBP2, ACSF3, NONO, TPM4, CCL27, AHNAK, NDUFB6, IL27RA, TNFSF13, MMP7, RNASEH2B, S100P, MYO1F, NT5C2, SLPI, TMA7, ARHGEF7, ZNF444, UQCRQ, HEBP2, CARD16, TIMM13, CTSB, SRSF6, NUSAP1, TRAF3IP3, CKS1B, GBP4, EPSTI1, VIM, RHOH, EHD1, FABP5, CXCL9, SNRPB, OXNAD1, TIMP2, NFKBIA, MMP9, RPS6KA4, SAMD9L, ZYX, CENPV, LGALS2, TUBA1B, RBP1, HLA-DPB1, NDUFB10, LCN2, SRP19, CEP95, TTC7A, FCER2, TNFRSF14, GRN, TGFB1, TMPO, LZTFL1, GZMB, BTG2, MVP, RPS6KA1, TCL1A, TSC22D1, INPP5D, FUS, ARPC1B, TIA1, FCER1G, SPINK5, CGGBP1, CAPG, IFI44L, IL6ST, ARPP21, TSPO, PAIP2, PRDX2, TRAF4, CST7, ARHGAP33, MKI67, COX7A2, FTL, S100A9, GLRX5, NICOL1, CCL18, NCAPD2, SATB1, RPS14, ST6GAL1, RPS2, ZNF496, ACAP1, SH2D1A, PHLDA1, SLAMF1, E2F2, STK17A, H2AX, IRF8, HLA-A, FOXO1, TNFRSF1B, TTK, FCGRT, SPAG5, HLA-DRA, RPL38, CD38, IL13RA1, SNRPD2, SYNC, TROAP, CCDC50, UHRF1, STAT5A, WFDC2, LGALS7B, CD19, CNPY3, PIN4, IGFBP7, SERPINB3, DDIT4, PPT1, C12orf57, CYP26B1, SSBP2, SAP18, SRSF1, NEK6, PIM3, TMSB10, STAT1, SEC61G, CYTIP, PARP9, TOP2B, S100A13, CHD4, SNRPD1, SPSB3, ATP6V0B, EEF1G, ASAH1, DEFB4A, RPS18, C1QB, AEBP1, NDUFA12, SERPING1, HDAC7, IER5, GNA15, ALPK2, HNRNPR, SEC24B, IDO1, ZNF280D, HSPA1A, PARP14, KRT13, CD63, RACGAP1, ENOSF1, SNRK, MTF2, MT3, IDNK, AIRE, SULF2, MAN2B1, BHLHE40, HLA-DQA2, C1orf54, CDKN2D, MZB1, ATF5, SRSF3, S100A6, NME3, CCDC3, PSMB8, CENPW, CD40, ACP5, CD151, SMC3, MAZ, OAS2, FCRL5, TSHR, SAPCD2, YBX1, CSK, SAA2, STAG2, TMEM176B, NINL, FCRL3, SLU7, IL10RA, CD1C, KPNA2, BCL3, PBK, CD24, ADORA2A, APBB1, KDM2B, CCND2, NREP, SKA2, CALN1, TGFBI, LILRA4, RBM33, BLVRA, BCL7A, KRT15, LCK, FEN1, DNMBP, LSM3, PDE7A, DENND2D, PLEKHA2, RAB29, LIME1, PAX1, PLXNB2, PPIA, SOD2, PLXND1, DCXR, CSTA, KIF22, IFITM1, FBLN5, CTCF, HSH2D, SRSF10, AIF1, CD8B, MRPS18C, RPL18A, USP18, GALNT2, GABRA5, KRT14, RASSF6, C1S, PTPRJ, TNFRSF18, CTSD, PAFAH2, CD5, GM2A, ACTB, TSPAN14, PDLIM4, ZWINT, UBE2J1, IFNGR1, RNASEK, TAPBP, TRAFD1, PLD3, TBC1D4, TRIM22, CCND3, MAD2L2, TPGS2, CD68, THYN1, ISCU, H1-0, TCF12, GINS2, C1orf162, BASP1, CLDN4, MYL9, HNRNPA3, PRRX1, NDUFA1, ANP32A, MX2, ANP32B, PEMT, ENY2, HVCN1, EPHB6, CYTH4, WEE1, LGALS3BP, GABARAPL2, S100B, KRT19, SDC4, SIRPG, LYPD3, BCL2A1, COX7B, S100A2, MAP2K2, LIMD2, GSN, PELI2, TRIM29, CD79B, CKB, TOP2A, CBFA2T3, OXCT1, GTF3A, MED30, CCL19, ID2, PLTP, NFKBIE, LSP1, SPARC, CLEC7A, COX8A, MKNK2, SAMD1, SLC46A2, CD3D, HLA-DOA, ISG15, TCF7, LSM4, XBP1, SLC8B1, PTP4A2, RFC4, PI3, RRM1, CXCL14, CYBB, RNASET2, CD3E, TNFRSF25, PHGDH, IL32, CXCL16, KRTDAP, PCBD1, CTSH, NCCRP1, MAFK, TAGLN2, HLA-F, LGALS3, HNRNPA2B1, UBE2C, RPL10, INSM1, MDH1, SPP1, MPC2, JUNB, SERGEF, S100A10, PFKL, PPP2R5C, CREG1, NABP1, LGALS1, PLEKHG1, FSCN1, KRT23, HMGN1, HNRNPH3, PXMP2, GALNT7, CMTM8, RPL13, ARHGAP11A, CD99, CD14, BCL11B, PEX5, GYPC, SERPINF1, APBB1IP, PTPN2, NUCB2, IFITM3, MTRFR, CHI3L1, TRAT1, NR4A3, KRT7, ARHGAP22, MTIF3, GATA3, AP2M1, COA5, NLRC5, NEIL3, IDH3A, HNRNPH1, RPS19, PTGDS, SIT1, EWSR1, DTYMK, IL4R, TIMP1, DUSP5, ACTN4, LYPD2, RNASE1, C17orf67, HJURP, XAF1, ELOVL4, DBNDD2, CHRNA3, GBP1, SNCG, LSM5, DNASE1L3, FEZF2, TRAF3, STAT2, COTL1, FOXM1, PRSS16, HMG20B, PFKFB3, SLC7A6, CENPN, LDHB, ENTPD1, MT-ND4, RPL12, BCL2L1, RPL23A, HLA-DQA1, BATF, MX1, RCAN1, MND1, CCR7, SERPINB1, CD74, SET, TAP1, NCAPG, IGFLR1, NDUFB1, LDLRAP1, CD48, KIF2C, LETM1, ANXA6, KRT1, TYMP, LYN, LYST, HES6, BAX, LIMS2, BST2, NPPC, CDH23, HRK, MICAL1, ADAM19, LAT2, KIF18B, CENPA, TRABD2A, UBA52, PABIR2, NTHL1, CSF1R, TYROBP, SRSF5, TACSTD2, BIRC3, KRT10, SPC25, SPIB, ST14, CEBPB, CIITA, IER2, TOPBP1, C1R, TNC, DNTT, ITPR2, NAT14, CDC25B, EMP3, SPINT1, FMNL3, STXBP2, TGFBR2, GPR183, IL2RB, AURKB, CD81, GIMAP5, CBX5, NUP50, SNRPE, HLA-DPA1, MPEG1, DHFR, KIF11, GFI1, CCNB1, CLDN3, PIK3IP1, RHEB, RPS25, PXYLP1, ZNF33A, CHD1, EHBP1L1, MAD2L1, SYNPO2, EPHX2, PIN1, H3-3B, IRF7, VPS4B, BANF1, GAST, HERC6, MPP1, SLCO2B1, ATP1A1, GRAP2, HINT2, SKP1, HLA-DRB5, FOXP3, ANAPC16, CD8A, CTSS, ASF1B, TMEM176A, RPS27A, GGT5, SMC4, COL18A1, RBX1, MAP1LC3A, TXNIP, SEPHS1, RASSF2, CCNA2, PLEK, LY6D, KRI1, HDAC1, A2M, PIK3C2B, ZAP70, CEBPD, SLC35E2B, HNRNPK, RRM2, ZFP36L1, CARHSP1, ARHGEF18, RAG2, MOB1B, GMFG, RAD21, CCL17, DDX39A, APOE, RPS5, PTPN6, RMI2, RBM8A, POLR2K, FDCSP, GOLGA3, SERPINB6, HLA-DRB1, CCNB2, COXFA4L3, CLU, CORO1B, RPL8, SLC35A3, CALM2, MAN2A1, CITED4, BUB3, PTMS, SBSN, PET100, SERPINB9, TRAF1, CTDSP2, ZBTB18, EPB41, RGS1, PNKD, REEP5, PIK3CD, ATP1B3, LTF, THEMIS2, CRIP1, CENPF, CH25H, SLC15A3, MYL6B, SBNO2, SMPD3, MSI2, GSTP1, TMEM106C, PLAC8, RASSF4, PTK7, ACSBG1, ID3, ICAM1, TPT1, MCM6, METRNL, MGP, SELPLG, LFNG, TFPI2, TFEB, PRC1, CD1D, CD52, ZNRF1, RPS9, MUC3A, CDT1, SFN, CDKN1A, CIB2, CPAMD8, TNFSF12, CXCL13, DHRS3, STK17B, CST3, CENPU, FN1, ECE1, TENM1, PSMA7, MAP3K14, PCBP3, RPL13A, SOX4, PNISR, RNASE6, TCF4, SFMBT2, SH3BGRL3, CCDC167, SLBP, SCML4, LAPTM5, C3, RPL9, DAPP1, TBATA, MDM4, NDUFA6, PSME2, CD247, MCL1, NUDT1, DUSP4, PLXDC1, PNN, CCL4, CALML3, MALT1, TNRC6C, METRN, DCN, CST1, NPC2, RBBP4, ITM2C, TPX2, CSTB, RPL32, KRT9, GAPDH, SRGN, RPL36, GADD45B, YPEL1, GNG11, RHPN1, PFDN5, HADH, SCO2, LAMTOR5, UBE2D3, GLTP, S100A4, GIMAP4, ANAPC15, CTSC, SNRNP200, UQCR10, MRPL57, NDUFAF3, NINJ1, CD86, TBCD, CXCL10, LAP3, CXCL12, CCL22, MS4A1, MAGOH, CLEC2L, CFLAR, PITHD1, DCTN3, ABLIM1, DLGAP5, ZBED11, PREX1, HDGF, OSBPL5, DEK, GNAI2, ETNK1, ARGLU1, LBR, RUNX3, IFI27, ADAM10, FCGBP, YBX3, METAP1, HES4, APOL1, FAM107A, RPL27, SGK1, MPHOSPH9, COMMD3, HIPK1, KRT17, NASP, KRT16, RPL4, LAD1, ADAM23, TUBB, MED13L, INTS1, H2AZ2, CERK, ADH5, HERPUD1, PDE4DIP, KLF2, SAA1, DUT, CDCA8, SSR4, HNRNPD, H2AC6, PTCRA, CD22, SPI1, FANCI, IDH2, SDC1, UBE2S, BACC1, ANXA5, C7, TNFRSF4, PLD4, MCM7, PGAM2, CDK6, RHOC, CIMAP1B

Column: 41467_2024_51767_MOESM11_ESM.xlsx-Figure_3d-label
Genes (8): CD99, CCL19, CCL25, CD1E, KRT1, DNTT, H2AZ1, CLU

Column: 41467_2024_51767_MOESM11_ESM.xlsx-Supp_Fig_4b-e-Unnamed_2; 41467_2024_51767_MOESM11_ESM.xlsx-Supp_Fig_4b-e-Unnamed_7
Genes (8): C9, C2, C6, C7, C4A, C3, C5, C12orf57

Column: 41467_2024_51767_MOESM11_ESM.xlsx-Supp_Fig_7-Supp_Fig_7e
Genes (43): HAPLN3, COL3A1, TMEM176A, EBI3, RPS15, CCR7, TMSB10, ITM2B, RPS25, RPS28, CCL21, RPS27A, ACTB, RPL27A, FTL, CCL17, KRT14, CXCL10, RPL23A, CSF2RB, TNFSF12, MS4A1, RPS26, RPL32, KRT1, CCL22, DHX58, APOC1, RPS19, KRT15, TNFRSF18, CST3, RPS27, CXCL9, CCL27, DAPP1, IFI30, CD74, CCL19, RPS29, RPL41, LAMP3, B2M

Column: 41467_2024_51767_MOESM11_ESM.xlsx-Supp_Fig_9-Supp_Fig_9j
Genes (35): ID3, NR4A1, STMN1, GNG4, PTPN7, LEF1, TOX, SDCBP, NUCB2, HIVEP3, RHOB, CENPV, CD82, GAPDH, CD1E, LZTFL1, SH3BGRL3, MINDY2, IRAG2, SH2D1A, TCF7, ITM2C, MYB, CD1A, CD8A, AQP3, IDH2, MAPRE2, SLAMF1, ITGA4, HBS1L, SMIM24, TFDP2, PGM2L1, RTKN2

Column: 41467_2024_51767_MOESM11_ESM.xlsx-Supp_Fig_9-Unnamed_45
Genes (37): RGS2, NCOR2, AQP3, PPP2R5C, SH2D1A, NUCB2, PTPN7, RTKN2, ELF1, ACTN1, IKZF2, CLEC2D, IKZF1, ZNF683, ID3, SMIM24, GNG4, CD2, CD28, HCST, PRKCH, CTSW, MME, SMC4, DCXR, CAPZA1, CD8A, LIMD2, TOX, CD27, ELOVL5, SH3BGRL3, LEF1, CD7, CPNE7, XCL1, LCP2

Column: 41467_2024_51767_MOESM11_ESM.xlsx-Supp_Fig_10-Unnamed_20
Genes (60): NKG7, TUBB4B, CST7, MZB1, HLA-C, CD1E, SLAMF1, NR4A2, GAPDH, PGAM1, H4C3, FBLN5, LDHA, S100A4, MT2A, CD38, HSP90AB1, HMGA1, FKBP4, RPS4Y1, CCL5, SRGN, RAN, SATB1, MT-ND6, CD1C, GZMA, CD74, LAT, HLA-DRB1, HSPD1, ELOVL4, MDM4, H1-4, CD1A, XBP1, MT1F, H2AC13, CCR9, MT1X, HSPH1, ITM2C, HMGB2, PTTG1, ZFP36, CYP2U1, CCL4, LAIR1, TUBA1B, H2AZ1, ITM2A, HLA-A, MT1E, GZMK, TPI1, HLA-B, DNTT, HMGN2, TUBB, SOX4

Column: 41467_2024_51767_MOESM11_ESM.xlsx-Supp_Fig_10-Unnamed_33
Genes (78): CYP2U1, ZFP36L1, LIMD2, HLA-B, LAPTM5, GAPDH, MDM4, ARPP21, UHRF1, CD8B, B2M, ARL6IP1, TUBB4B, CDC20, HLA-E, ELOVL4, HLA-C, TXNIP, PNISR, TUBB, CDK1, AQP3, RANBP1, ENO1, CD38, C1QBP, NUSAP1, LCP2, XBP1, EVL, ITM2A, TUBA1B, YBX1, HMGA1, TYMS, HSPB1, IFITM1, BTG1, MCM5, JUNB, MIF, SARAF, LDHA, TOP2A, RPLP0, NPM1, TSC22D3, CD8A, H2AC6, TMSB10, KPNA2, RASSF6, LTB, PLK1, H4C3, BTG2, FABP5, DUT, RAG1, LSP1, UBE2C, GSTP1, MKI67, HLA-A, NME2, HMGB2, IL32, NDFIP1, CCNB1, H2AZ1, CCNB2, ZFP36, RAN, CENPF, TPX2, PTTG1, HMGN2, MZB1
